Paper: PMC13134006
Source: Rummagene, which extracts columns of genes from supplementary tables. Genes are given as human symbols even where the study used another organism, and not in the table's order.

Column: v1.xml-Table_1-Gene
Genes (6): BAX, BCL2, CTSS, HFE, HSPA2, KRT16

Column: v1.xml-Table_2-Unnamed_2
Genes (23): CASP8, CTSS, DNM3, HFE, HSPA2, IL24, IL6, KCND3, KIF27, KMO, KRT16, LRP1, LRP4, LRP8, MAOB, MDM4, MPO, NECAP1, SCN8A, SLC30A4, SLCO1B3, TCN1, TUBB2B
